Paper: PMC5013715
Gene lists read by software from the paper's tables and supplementary files (Rummagene). Names were converted to human gene symbols, whatever the organism studied; row order is not kept.

Column: ncomms12631.nxml--Transcription_factor
Caption: activated GATA, Wnt, Nanog and Neurog3 (ref. 34) and decreased Foxo and Notch signalling (**Table 3**)  Progenitor-like features of ALDH+ cellsGATA4GATA6NKX6.1PDX1NANOGGLIS3CTNNB1HNF1ANEUROD1NEUROG3RBPJFOXO1FOXO3FOXO4HNF4ANKX2.2
Genes (16): CTNNB1 FOXO1 FOXO3 FOXO4 GATA4 GATA6 GLIS3 HNF1A HNF4A NANOG NEUROD1 NEUROG3 NKX2-2 NKX6-1 PDX1 RBPJ
